Paper: PMC12331014
Gene lists read by software from the paper's tables and supplementary files (Rummagene). Names were converted to human gene symbols, whatever the organism studied; row order is not kept.

Column: v1.xml-Table_1-Symbol
Genes (6): CD34, PECAM1, MYH1, DES, PAX7, UCHL1
